Paper: PMC12110854
Gene lists read by software from the paper's tables and supplementary files (Rummagene). Names were converted to human gene symbols, whatever the organism studied; row order is not kept.

Column: genes-16-00594.nxml-Table_3-Gene
Genes (12): MT-ND1, MT-ND5, MT-ND4L, MT-ATP8, MT-ND6, MT-CO3, MT-ND4, MT-CO2, MT-ND2, MT-CO1, MT-ND3, MT-ATP6
